Gene lists read by software from the paper's tables and supplementary files (Rummagene). Names were converted to human gene symbols, whatever the organism studied; row order is not kept.

Genes (11): BCL2, CD34, CD99, DES, MB, MBP, MYH14, NCAM1, NES, SMN1, VIM
Column: jcav03p0303.nxml--Antibodies
Caption: The surgical specimen was fixed in **1**  Immunohistochemical reagents and resultsSSCS-100nestinvimentinMBPcytokeratinCD56CD99SynCgAactindesminMyoD1myoglobinmyosinSMACD34Bcl-2

Paper: PMC3390600
